Paper: PMC12069694
Gene lists read by software from the paper's tables and supplementary files (Rummagene). Names were converted to human gene symbols, whatever the organism studied; row order is not kept.

Column: 41598_2025_Article_1378.nxml-Table_3-Function
Genes (8): ATP5PF, F10, F2, F3, F5, F7, F8, F9
